Source: Rummagene, which extracts columns of genes from supplementary tables. Genes are given as human symbols even where the study used another organism, and not in the table's order.

Genes (5): TXNRD1, NQO1, PSAT1, HRAS, SQSTM1
Column: 12920_2023_Article_1480.nxml--Gene_name
Caption: The GSE13960**2**  Ferroptosis-related differentially expressed genes in ACLFUpregulated genesNR5A2PANX1ARRDC3PSAT1TIMM9PEX3CDO1ACADSBSESN2ARSLC2A12TTPAPEX12SLC16A1DUSP1TUBE1DDIT4HAMPDPP4Downregulated genesACSL4BCAT2HRASNQO1DAZAP1HSPB1SLC38A1SQSTM1SETD1BASNSCAPGCDKN1AGPX2NEDD4LTXNRD1GDF15

Genes (35): DUSP1, SESN2, NEDD4L, DPP4, ARRDC3, PEX12, TUBE1, NQO1, BCAT2, SQSTM1, HRAS, HAMP, GPX2, PEX3, GDF15, ACSL4, SLC16A1, ASNS, CDO1, DDIT4, TTPA, DAZAP1, ACADSB, NR5A2, SLC2A12, PSAT1, AR, CAPG, SETD1B, TIMM9, HSPB1, PANX1, SLC38A1, CDKN1A, TXNRD1
Column: 12920_2023_Article_1480.nxml--Gene_symbol

Genes (10): SESN2, PSAT1, GDF15, CDKN1A, HSPB1, NQO1, TXNRD1, ASNS, HRAS, SQSTM1
Column: 12920_2023_1480_MOESM2_ESM.docx-0-MCC
Caption: methods of CytoHubba in Cytoscape, namely, HRAS, TXNRD1, NQO1, PSAT1, and SQSTM1 (Additional file **2**)  Additional file2. Table S1: Top10 ferroptosis-related DEGs by 10 topological analysis methods of CytoHubba

Genes (10): NQO1, PSAT1, SESN2, CDKN1A, GDF15, HSPB1, HRAS, SQSTM1, TXNRD1, AR
Column: 12920_2023_1480_MOESM2_ESM.docx-0-MNC; 12920_2023_1480_MOESM2_ESM.docx-0-Degree; 12920_2023_1480_MOESM2_ESM.docx-0-EPC; 12920_2023_1480_MOESM2_ESM.docx-0-Closeness; 12920_2023_1480_MOESM2_ESM.docx-0-Radiality

Genes (10): TUBE1, NQO1, SQSTM1, AR, ASNS, PSAT1, PEX12, HRAS, ACSL4, TXNRD1
Column: 12920_2023_1480_MOESM2_ESM.docx-0-BottleNeck

Genes (10): SESN2, ACSL4, SQSTM1, ASNS, SLC38A1, TXNRD1, PSAT1, BCAT2, HRAS, NQO1
Column: 12920_2023_1480_MOESM2_ESM.docx-0-EcCentricity

Genes (10): PEX12, NQO1, SQSTM1, HRAS, AR, HSPB1, DAZAP1, PSAT1, TXNRD1, ACSL4
Column: 12920_2023_1480_MOESM2_ESM.docx-0-Betweenness

Genes (10): AR, NQO1, HSPB1, TXNRD1, ASNS, HRAS, PSAT1, SQSTM1, ACSL4, DAZAP1
Column: 12920_2023_1480_MOESM2_ESM.docx-0-Stress

Paper: PMC10007765
